Paper: PMC2929798
Source: Rummagene, which extracts columns of genes from supplementary tables. Genes are given as human symbols even where the study used another organism, and not in the table's order.

Column: v1.xml-Table_2-Unnamed_1
Genes (5): TSHR UCP1 ITPRID2 MT-CO2 CGA
